Paper: PMC6203889
Source: Rummagene, which extracts columns of genes from supplementary tables. Genes are given as human symbols even where the study used another organism, and not in the table's order.

Column: mmc4.xlsx-Table_S3_Sdx_vs_Spre_EdgeR_DE_r-Unnamed_30
Genes (367): ZBTB38, CIMAP1B, C1QC, PSMC1, TGFBR3, GBP5, SOCS1, MAPK13, MPZL3, HBA2, IMPDH1, SMCO4, AGO4, KIAA0825, PBK, APMAP, HAL, TCF20, BSDC1, ASAH1, SLC37A3, ORM1, AMD1, STAT6, SHPRH, NCOR1, U2AF1, RTP4, IQGAP2, XAF1, RGS14, NPL, ATP2B4, C1QA, IQGAP1, IPMK, MYADM, TRAPPC8, ELF4, TFEC, ST8SIA4, CMPK2, CYP4F3, PBX2, ATM, CD74, POLE, ARHGDIB, CAB39, SOS2, TIMM10, NLRP12, IFIT1B, ERGIC2, AGTPBP1, NKTR, ETS1, ARHGEF40, TRERF1, IRS2, SELENBP1, LAP3, CD302, PLAAT4, KDM6B, ANKRD22, SPOPL, IFI44, RUBCNL, STXBP5, CEACAM1, PECAM1, TM6SF1, RUNX2, FBXO11, JAK1, DHRS7, MARF1, UBN1, UBE2L6, TGM2, IGF1R, STAT1, SENP6, SLC6A6, AHCTF1, IFI6, IFRD1, OAS1, EPS15L1, CHMP1B, APOL3, NPC2, ERN1, SERPING1, MAP3K2, TALDO1, BATF2, AHNAK, TMCC1, GBP1, RBL2, UBXN7, PREX1, FBXO6, PPP1R12B, KMT5B, ADAM19, FNIP1, GOLM2, TMEM43, RILP, RGPD5, SRPK2, CNBP, CNDP2, GUK1, LAPTM5, VAPA, GLIPR1, ARID4A, CXCL9, AKT2, IL16, CLEC12A, ARHGAP24, RHBDF2, RSAD2, NR3C1, CHI3L1, ZBP1, TP53I11, KDM3B, PADI4, RPS6KA3, SSH2, SLC38A1, CYTIP, MYO1F, TRIM22, RAB20, ZNF808, PDIA3, ASPHD2, WARS1, PRKDC, C5AR2, ZNF148, MME, CCNG2, EPHB1, MAP4K2, PSD4, MICALL1, PLAGL2, DAPK2, FRMD3, IDO1, CERT1, ATOSA, MSI2, CTBS, RAB5B, CNNM3, PPTC7, RFX2, TET2, CASS4, CTDSP2, PRSS23, C1QB, HIPK3, GBP3, DPEP2, PSTPIP2, APOL4, HYCC2, TMCC3, SVIL, LPCAT4, ABCC5, SERPINB9, THEMIS, NHSL2, IL1RAP, GPR183, TGM3, HMGCR, LIN7A, TMEM71, CXCR2, PROK2, KLF3, CUL4B, PPP1R3F, CPLANE1, RNASE3, SH3KBP1, KMT2C, KDM3A, EPSTI1, SRRM2, ATF3, ZNF281, NAPA, CXCL10, TMX4, BTG1, MAFB, MT2A, PPP4R3A, NFIX, DDX6, IFI44L, PALS1, PHF12, SLC2A3, FRAT2, RRP12, ADGRE3, TPR, KATNBL1, MAP3K1, NQO2, ICAM1, AGO2, TMED4, RPL7, CERS2, ETV7, CBLB, DOCK5, SFI1, RUNDC3A, TDP2, ZNF516, RC3H1, LHFPL2, OGT, HIPK1, KDM5B, MANSC1, KIAA0232, C5AR1, OSBPL8, LRRFIP1, GRIN3A, TMEM50A, IRAG2, COL6A2, FBXW2, TSC2, MEGF6, OAS2, CARS2, ABHD5, PLB1, CCNJL, FAM217B, IFFO2, ABTB1, MGRN1, IDS, CD1D, C2, SLC11A1, DCP2, DNAJC3, DICER1, VNN2, WDFY4, MAPK1, TNFRSF10C, GBP4, LAMP3, MICAL2, SULT1B1, FCGR1A, PARP14, EEF1A1, PLEKHO1, IFI35, RIN3, PSME2, SLAMF8, HBG1, FAM53C, CZIB, BMAL1, PPP3CA, SORL1, F5, KAT6A, ADAM10, RPS6KA1, PCNX1, MSANTD2, VAMP5, PLEKHG3, ANXA5, MAST3, PLCG2, NRN1, TBC1D14, PIK3CD, ARHGAP9, PDE3B, APPL2, AKAP17A, MYOF, DDX17, CPSF7, HBA1, JAML, NEK7, CBL, TAP1, TNFAIP6, OAS3, PPM1F, CNTNAP3, GIMAP4, NUDT5, DNAJB5, WLS, TBL1X, GRINA, ARB2A, OGFRL1, PRPF8, STK17B, BTBD7, GCH1, TYMP, ZFP36L2, DENND10, DEF8, ZBTB44, ATP6V1A, PARP9, CAT, NCOA4, MYO9B, SF3B1, DHX34, ANPEP, PRKCE, MAP4K4, SEC61A2, RASSF3, TMSB10, DEFA3, PBXIP1, IL7R, PPP2R5C, RASSF2, ASPH, STK4, SLC19A1, IL1R2, ATP8A1, SDC2, NSD3, ACOX1, AKNA, CHD2, MBP

Column: mmc4.xlsx-Table_S3_Sdx_vs_Spre_EdgeR_DE_r-Unnamed_31
Genes (370): FRMD3, C1QC, MYOF, MPZL3, SELENBP1, IQGAP1, HIPK1, SULT1B1, BATF2, ZNF148, GLIPR1, RASSF3, PARP14, MAFB, KMT5B, FNIP1, BMAL1, HMGCR, ANKRD22, PARP9, ZNF516, EPS15L1, IGF1R, DAPK2, IDO1, GRINA, IQGAP2, MME, CPSF7, DHX34, TYMP, CTBS, SOS2, CAT, MSI2, GPR183, RBL2, AHNAK, CYTIP, JAK1, FBXW2, CAB39, PRKCE, CERS2, PDE3B, CNNM3, PLAAT4, MARF1, TMEM43, PCNX1, SLC38A1, AGO4, C2, ASPH, POLE, C1QA, ATP6V1A, IFRD1, CZIB, AKT2, PBXIP1, CNBP, NR3C1, TMSB10, EEF1A1, RUBCNL, ARID4A, SH3KBP1, FCGR1A, SLC19A1, SEPTIN7, ICAM1, TMCC3, ASPHD2, PPM1F, ADAM19, SLC2A3, CHI3L1, FRAT2, PROK2, PPTC7, PPP2R5C, RPS6KA3, WARS1, TMEM50A, APOL3, AGTPBP1, ACOX1, OSBPL8, SSH2, RGS14, OGFRL1, GBP5, MICAL2, MYO1F, IFFO2, CHD2, SOCS1, PBX2, TMX4, ASAH1, FAM217B, ARHGAP24, SEC61A2, CPLANE1, CD1D, ZBP1, HYCC2, PLB1, RGPD5, IFI35, IDS, ANXA5, WLS, GCH1, FBXO6, PRSS23, ZNF808, OAS2, GBP4, NPC2, RTP4, TDP2, ATF3, CXCL9, ERGIC2, MYO9B, PSD4, DHRS7, EPHB1, STXBP5, UBE2L6, BSDC1, CNDP2, NCOR1, ZFP36L2, TPR, TRERF1, TSC2, CYP4F3, TMEM71, LAP3, AKNA, PBK, TFEC, SENP6, ANPEP, BTBD7, TMED4, PALS1, NEK7, ATP2B4, TIMM10, ARB2A, ORM1, DCP2, OGT, MBP, GBP1, TRAPPC8, F5, SERPING1, NRN1, KDM6B, GIMAP4, NQO2, NSD3, PPP1R12B, SLAMF8, U2AF1, CCNG2, SRRM2, KIAA0232, CIMAP1B, NUDT5, IRS2, RASSF2, GRIN3A, MAPK13, APPL2, PDIA3, PSME2, CERT1, MAP4K2, SLC6A6, IL1RAP, DPEP2, IL7R, ST8SIA4, CNTNAP3, TET2, RPL7, ARHGEF40, HBA2, ATOSA, MAST3, TGM2, CHMP1B, CLEC12A, MAP4K4, SPOPL, KDM3A, TM6SF1, CBL, MYADM, MAPK1, PLAGL2, RC3H1, SLC37A3, KMT2C, IMPDH1, TBC1D14, CASS4, SERPINB9, APOL4, ERN1, FAM53C, IFIT1B, C1QB, MARCHF6, AGO2, BTG1, AKAP17A, GOLM2, CARS2, PSTPIP2, GUK1, EPSTI1, ARHGAP9, PPP1R3F, KAT6A, TGM3, TALDO1, SF3B1, MEGF6, IFI44L, STAT1, ATP8A1, PREX1, DENND10, PECAM1, ABTB1, PADI4, DEFA3, SLC11A1, RFX2, ETS1, KDM5B, SDC2, HBG1, RHBDF2, UBXN7, MT2A, AHCTF1, TRIM22, KLF3, KIAA0825, VAMP5, VNN2, NKTR, PLCG2, CD74, PLEKHG3, DNAJC3, RUNDC3A, PLEKHO1, SORL1, CXCL10, DDX6, IRAG2, STK4, NHSL2, NCOA4, RAB5B, DDX17, CTDSP2, PSMC1, COL6A2, SMCO4, PRPF8, TP53I11, HBA1, PIK3CD, GBP3, CMPK2, NAPA, CBLB, WDFY4, OAS3, PRKDC, TGFBR3, DNAJB5, MANSC1, TMCC1, MAP3K2, KDM3B, DICER1, JAML, OAS1, APMAP, DEF8, ATM, ABHD5, HIPK3, TAP1, LAPTM5, MSANTD2, IFI6, PPP4R3A, TNFAIP6, NLRP12, ZNF281, RNASE3, CXCR2, STAT6, IL16, TNFRSF10C, RUNX2, MICALL1, MGRN1, SFI1, STK17B, UBN1, CD302, RIN3, IL1R2, RPS6KA1, PHF12, TBL1X, ETV7, RRP12, LAMP3, SEPTIN4, LHFPL2, ADAM10, RSAD2, THEMIS, SHPRH, KATNBL1, ZBTB38, PPP3CA, DOCK5, RAB20, NFIX, AMD1, LRRFIP1, ADGRE3, LPCAT4, ELF4, XAF1, HAL, LIN7A, ABCC5, C5AR2, NPL, RILP, IPMK, IFI44, FBXO11, ARHGDIB, MAP3K1, VAPA, SVIL, CCNJL, ZBTB44, C5AR1, CUL4B, CEACAM1, SRPK2, TCF20

Column: mmc5.xlsx-Sheet1-Table_S4_Single_cell_markers_from_5_immune_cell_types
Genes (58): MZB1, EBF1, RASGRP3, BTLA, SLC38A11, RAB30, COL4A4, COL19A1, FCRL1, PALM2AKAP2, KCNH8, NIBAN3, MS4A1, IKZF3, EML6, LARGE2, CNR2, DERL3, BLK, POU2AF1, FCER2, ENAM, FCRL3, PLEKHG1, BANK1, OSBPL10, CD79B, TCL1A, TNFRSF13B, VPREB3, FCRL5, CPNE5, BACE2, CD19, HLA-DQA1, COBLL1, COL4A3, KCNG1, CD24, BLNK, CELSR1, PAX5, FCRLA, STAP1, P2RX5, FCRL2, PCDH9, SPIB, SYNPO, BTNL9, JCHAIN, IGLL5, CD79A, RALGPS2, DENND5B, KLHL14, LCN10, DSP

Column: mmc5.xlsx-Sheet1-Unnamed_1
Genes (53): RASSF4, MGST1, ARHGEF10L, TGFBI, TMEM144, GASK1B, SLC24A4, NIBAN2, NRGN, CD36, SIGLEC1, FCN1, ALDH2, VCAN, RNASE2, LGALS2, PID1, MYCL, ALDH1A1, ARPIN, STAB1, CYBB, SGMS2, CYP1B1, ASGR2, CPVL, TFEC, CD68, CD300E, MCEMP1, CD33, NID1, S1PR3, FBN2, HNMT, LYZ, RIN2, RAB44, FXYD6, F13A1, CLEC5A, PLA2G7, ASGR1, ZNF385A, MS4A6A, CD163, CD14, MARCO, THBS1, TMEM150B, CES1, LRP1, NRG1

Column: mmc5.xlsx-Sheet1-Unnamed_2
Genes (59): VENTX, PPP1R17, HK3, MERTK, KNDC1, FGD2, CYP4F22, ADGRE1, SASH1, KLF4, CDKN1C, SLC2A6, TNFRSF8, CTSL, RHOC, ZNF703, MRC1, TCF7L2, FZD1, CKB, HES4, TBC1D8, FCER1A, CST3, PLXNB2, CLEC10A, MS4A14, CABP4, MRAS, CSF1R, MYOF, EPB41L3, CEBPA, GPBAR1, MS4A7, CD1C, AIF1, ICAM4, HMOX1, CLEC4F, NEURL1, MS4A4A, PDK4, CROCC2, TMTC1, NR4A1, C1QA, LYPD2, HLA-DPA1, PTGDR2, PTPN13, ABCC3, EPS8, FMNL2, CD86, MAFB, SPRED1, KCTD15, CDH23

Column: mmc5.xlsx-Sheet1-Unnamed_3
Genes (78): S100A8, ADGRG3, GLT1D1, CXCL8, CHI3L1, AQP9, KCNJ2, BASP1, MNDA, DYSF, HCAR3, FPR1, CSF2RB, MMP9, CD93, CLEC12A, CLEC7A, CA4, CXCR1, LILRA5, IL1R2, ALDH1A2, APOBEC3A, ELAPOR1, CRISPLD2, PLBD1, PADI2, KRT23, MMP25, ANPEP, ALPL, ADM, CREB5, NFAM1, PROK2, P2RY13, RGS2, LRG1, S100A12, PANX2, FFAR2, BTNL8, FPR2, CXCL1, CLEC4E, MANSC1, LILRB2, PTGS2, KCNJ15, PYGL, FCGR3B, CMTM2, ANXA3, C5AR1, DGAT2, KREMEN1, MGAM, CCNJL, CNTNAP3, INKA2, NAMPT, S100A9, PI3, PLIN4, LRRC25, PLIN5, MME, PHOSPHO1, ADGRE3, CEACAM3, CSF3R, EPHB1, DOCK5, IL1R1, CYP27A1, G0S2, HCAR2, CXCR2

Column: mmc5.xlsx-Sheet1-Unnamed_4
Genes (75): KLRC1, SPTSSB, PLEKHF1, KLRB1, KIR2DL1, KLRD1, ARK2C, SH2D1B, TBX21, IL18RAP, GZMH, LGR6, SAMD3, PTGDR, GZMB, CTSW, CLIC3, CD247, EOMES, RAB27B, NCR1, COL6A2, SH2D2A, CD160, NCALD, FCRL6, B3GAT1, ZAP70, ADGRG1, ADAMTS1, BNC2, NCAM1, SH2D1A, KLRC3, GZMA, SBK1, KLRC2, ADAMTS10, HOPX, IL2RB, AKR1C3, DLG5, PDGFD, S1PR5, KLRC4-KLRK1, TXK, MLC1, C1orf21, STAT4, CD7, F2R, CCL5, FASLG, SYTL2, KLRF1, KLRK1, B3GNT7, PDZD4, CD226, RORA, NKG7, KLRC4, FGFBP2, GZMM, TSPOAP1, CST7, PRSS23, MATK, TGFBR3, SPON2, PPP2R2B, KIR2DL3, GNLY, NMUR1, MYBL1

Column: mmc5.xlsx-Sheet1-Unnamed_5
Genes (68): ADTRP, CD8B, TC2N, BCL11B, IL7R, ICOS, PLXDC1, FAM153A, SIRPG, IL32, LCK, INPP4B, RCAN3, CD2, GATA3, CD3D, PLCG1, NPDC1, TRAT1, CCR7, NOG, APBA2, SPOCK2, CD3G, TCF7, RTKN2, CD96, GCNT4, CD5, MAL, ACSL6, OBSCN, LEF1, ATP8B2, AQP3, ABLIM1, TESPA1, RNF157, ITK, CAMK4, GOLGA7B, CD6, LRRN3, ITGA6, DPP4, CD8A, GIMAP5, FHIT, UBASH3A, EDAR, GRAP2, CD40LG, HAPLN3, ETS1, ALS2CL, EPHX2, CACNA1I, CD28, GZMK, TRABD2A, THEMIS, CD3E, EEIG1, DOCK9, NELL2, TSHZ2, TNFRSF25, TBC1D4

Column: mmc3.xlsx-Table_S2_Ndx_vs_Npre_EdgeR_DE_r-Unnamed_30
Genes (942): CASP10, IL1RAP, C2, GMIP, SEL1L3, GATAD2B, PSTPIP2, CYBRD1, ILK, IFITM3, ITPKB, BTNL8, ATP1B2, ETS1, CCNY, WDFY1, ALPL, PSD4, QSOX2, CDKN1A, UTP3, PLK4, MAP3K1, PLAC8, NPL, SNX29, COQ8A, CEP43, ULK1, LRRC25, GSTP1, SLC9D1, TPD52L2, UNC13D, C1QB, NECAB2, GRAMD1B, R3HDM4, MBP, PLCG2, DPEP2, CYB5B, CALHM6, CD300LB, INTS6, CST7, CARHSP1, TCN2, KLF3, DICER1, ARPC2, AIM2, SPAG5, RASSF1, VAMP5, C5AR2, DCUN1D3, OAZ2, LRRFIP1, ANP32A, DTX3L, IFI35, PYGL, RPL7, VSIR, RUFY4, UBE2T, SFT2D2, IL31RA, SDC3, E2F8, XYLT1, RAB39A, APOL6, DDX17, PLB1, SULT1B1, SOS1, BASP1, PUM2, NQO2, DSCC1, SIGLEC1, EIF3CL, KIAA0232, NEK7, FCGR2A, CSGALNACT1, EZH1, ORAI2, GBP4, PI3, FCER1G, PTAFR, CPPED1, PDE5A, CD14, TOP2A, ATOSB, GPAT3, CA4, LMBRD1, RNF166, STX17, TRPM6, PDK4, RNF44, KDM6A, CR1, TM6SF1, ZNF609, AGPAT3, PTEN, MAP3K2, IRAG1, NLRP12, SH3KBP1, FCHO2, SPP1, CMC2, RFLNB, GIMAP7, CAT, USP48, IFI44L, SEMG1, DGAT2, PTGS1, CDK19, C5AR1, SKI, RNASET2, PELI2, IRAG2, PTGES3, MATCAP1, LMBR1, CYP4F3, PCBP2, PSME1, HDAC7, PARP12, MFF, YIPF1, MMP25, RAB27B, EAPP, CDC42EP3, RAB3D, GDE1, NRN1, COL18A1, EZH2, MPZL1, FPR1, TYMP, LIN7A, MTHFD1, OAS3, VCAN, ATF5, GUCY1B1, HYCC2, POM121, CXXC5, HCLS1, BRD2, PYGM, PARP14, MARF1, TMCC3, AKNA, GRIN3A, BAZ2B, TCTN1, SLC37A3, NCOA7, FMNL1, TRIP6, NDE1, TIMM17A, LSP1, STRN4, SAMD9L, C4B, FEN1, RFFL, AGO2, MYO5A, AQP9, UBE4B, IDO1, HELZ2, IFI44, MICAL2, ATP1B3, CDK14, SLAMF7, BRWD1, NLRP1, HBA2, PLEKHG3, IQGAP1, ANXA11, SLC43A3, JPT1, PSME2, ADD1, AGTPBP1, DGCR2, SEC14L1, CNDP2, ATP2B4, CFH, RALGPS2, CACUL1, CASS4, JARID2, EGLN1, ZNF516, TLE3, HLA-DRA, SMCO4, PPP2R5C, CAMK2G, NBN, HSDL2, RGS14, SCRN2, TARS1, SPARC, ABHD2, KLRF1, RNF144B, S1PR4, PLXNA2, YPEL2, OAS1, FOXO1, CEP55, SPI1, BRPF3, MAP3K3, VAV3, CYTH4, NFE2L3, RHOA, ST3GAL5, CXCL6, AKT1, DHRS13, SMIM15, CNNM3, TAP2, NUMB, CNBP, LIF, GBP3, SERF2, ERN1, CYTH1, RNF213, MAN2A2, CMPK2, ARHGAP6, IFIT1, NFATC3, P2RY14, F5, CAPRIN1, UBE2R2, CYP51A1, POR, FGL2, MTMR11, NATD1, RTP4, S100P, RALGPS1, ESCO2, SLC1A5, TRIM22, KAZN, RTN3, TBC1D2B, SLC2A13, PTP4A3, AOC1, RFX5, CHMP1B, DPEP3, CMTR1, UNC5CL, MAP2K7, PUS3, OAT, YPEL5, MAP4K2, TNFRSF10C, C5, CEACAM21, IMPDH1, MAX, PAX5, STAT5B, TET2, CDC123, ADGRE3, KCTD2, C3AR1, RASSF2, DENND3, CCDC146, APMAP, RIGI, FRAT2, TTC7B, PHC2, COCH, IFI27, IFIH1, ATP2A3, SOS2, TMEM71, DHRS7, KCNH3, C1QC, AMPD3, TXNRD1, VPREB3, XPO6, HCK, ACOD1, CIITA, ABAT, TP53INP2, PSMA4, LAG3, NSUN7, LMTK1, PARP9, STAG1, CTSL, TKT, TBXAS1, GBP1, TCF7L1, ARAP2, LITAF, PHF21A, JAK2, MAP2K3, CHST7, AGRN, SVIL, GLIPR1, ADAM8, LGALS3BP, BOLA2B, GOLM2, TPPP3, AGO4, HBQ1, HERC5, MDM2, GBP6, TMSB10, TSEN34, CUEDC1, TPX2, SAMD4A, GMFG, CACNB4, CALCOCO1, DNAJA4, RAD21, ATF3, ARHGAP25, PICALM, VPS37B, ANKRD22, ZFP36L1, LY6E, ZFYVE26, OTOF, CHD2, ITM2C, CCNJL, TMEM43, MYH9, WDFY4, MAPK13, PPP3CA, TAB2, RFX2, LAMP3, CD40, TYMS, HEY1, MRE11, MBD4, SPHK2, PPP1R12B, BATF2, CYP27A1, YIPF3, NCAPG2, RELT, NUDT5, CDC45, NRGN, MT2A, PSMC2, LAPTM5, ADAM19, JUN, STAT6, GPR27, GSAP, RETN, EIF4B, FCHSD2, TIMM10, EMB, DOCK5, LGALS9C, ASPH, JAK1, RGL4, ASPHD2, LHFPL2, PRDX1, IRS2, KDM6B, PRSS23, TBC1D14, CSNK1D, KCNQ1, MAP2K4, GPR84, SCAP, NCOA4, TK2, CNN2, SLC44A2, RASSF3, PITPNC1, MX1, ARHGAP9, AHCTF1, CRLF3, CXCL9, ZNF559, XAF1, FOXO3, ICAM3, GPD2, SLC2A6, FAM219B, ERGIC1, PSMA5, SERPINB9, PF4, CCNB1, FBXO6, MRPL44, VPS8, CCNG2, FNIP1, TUBA1C, LPCAT1, NIBAN1, PIM2, RTF1, UIMC1, SLAMF8, ZUP1, ORM1, BIRC3, SLC12A6, TIAM2, CSF3R, TPMT, RMI2, ELL, MAML3, MYL9, GIMAP2, FGFBP2, THBD, SIRPA, WLS, MSN, APOL4, CGAS, SYNPO2, CLN6, CCR2, CBX7, SCML1, PLAAT4, GTF2IRD2B, NPEPPS, SLC12A9, SULT1A1, TACC3, PXK, MYO9B, CIRBP, TBL1X, SLC6A12, TNFAIP3, GSDMD, MITD1, H2BC21, PIK3CD, DDIAS, ZYX, IFI6, CDCP1, SP140, ITGA2B, ETV7, ELAPOR1, KLF7, TP53I11, ELOVL7, TCF7L2, TREM1, GNB2, SSH2, KBTBD11, ITGAX, CD163, GOLGA7, CNTNAP3, FBXW2, ALOX5, DRC8, NAMPT, CYBB, DTL, SLC43A2, IKZF2, EBLN2, GAS6, NARF, KCTD14, CD93, STAT1, CD2AP, CCT5, GM2A, PPA1, ZDHHC18, IRAK2, H2AC18, PLPBP, OAS2, ATP2B1, PNRC1, LYRM1, MYO1F, WARS1, ZNF200, CPQ, TMEM120A, THOC5, GCNT1, ZFP36L2, P2RX7, CD74, UBE2S, HAL, NIT1, ALOX15, CXCR2, CELF2, TAP1, ADGRE2, MOV10, C3, FAM156B, CHI3L1, PLPPR2, RNASE6, PACS1, GBP5, FOXP1, DENND10, C1QA, PGAP6, ZSWIM6, GCM1, SLC6A6, GAB3, SERPING1, PEBP1, PML, ABTB2, CD79A, SIN3B, MYOF, LETM2, ZBP1, NOTCH1, ANXA5, CHIC2, ITGA5, XPC, NMNAT3, PCNX1, PDIA3, MAP4K4, C5orf15, UBE2L6, ARHGDIB, ABCA5, MTHFD2, AKAP8L, E2F3, LTA4H, GIPR, MAK, FCGR1A, POMP, UBXN11, CYP1B1, RSAD2, PHF12, FRMD3, PDCD1LG2, TMCC1, HIPK3, NAPA, IDH1, TIGIT, IL1R1, CXCR1, RUNX2, BTG1, DEF8, PELI1, PANX2, GNG7, PDLIM7, POLR2C, IPMK, VMP1, FCGRT, CD1C, IFRD1, REXO5, SHTN1, CTDSP1, AFF3, IL5RA, PTPRN2, RALBP1, CHSY1, GPCPD1, EPHB4, RBP7, PCNA, GCH1, CCR3, RPH3A, GABARAPL1, BNIP5, GALM, PLEKHG1, TMEM268, AHNAK, DUSP3, ENPP2, SPATS2L, THRA, TCP11L2, TFEC, SHKBP1, REV1, SLC25A29, AXIN1, CCL2, INKA2, XRN2, FCHO1, CYTIP, EVI5, ABTB1, CABIN1, COL6A2, PPP4R1, APOL3, TGM3, STXBP5, RNF141, KLF5, IMPA2, DAZAP2, HAPLN3, CIMAP1B, ZBTB37, GLT1D1, TUBA1A, CD82, ERAP2, IFIT5, HLA-DMB, PDZD8, ARHGEF40, IL1R2, KPNA1, CACNA2D2, IFNGR1, YTHDC1, ACOX1, ZNF684, PIGX, ANPEP, BOD1L1, SNRPB2, C12orf76, PPBP, PFKFB4, PTBP3, HNRNPF, ISG15, MEF2D, OSBPL8, BAIAP3, GIMAP4, IGF2BP3, RAPGEF1, TUSC2, TECPR2, RABEP1, ARRDC4, SLC45A4, METTL4, CD38, RASGRP2, RPS6KA1, MGAM, TMEM45B, DNAJA1, TDP2, CEACAM1, PCGF5, H2AC8, FLOT1, OLFM1, ADAMTS10, TRIM8, ABCC5, TMBIM6, LAP3, SAMHD1, KRT23, ARHGAP26, KATNBL1, TUBA1B, DDX60, PREX1, CXCL10, MYADM, PIGB, BLOC1S6, MYSM1, RIPK2, UBTD1, PARP10, MAPK1, ICAM1, KCNJ10, CD33, STAT2, H2AC19, MYO7B, FCMR, SCARF1, SF3B1, DAAM1, PROK2, CTBP2, CMTM2, TIFA, RBM7, MKNK2, NPC2, MEGF6, ST6GAL1, MUC1, SLC15A4, MANSC1, EEF1A1, PBX2, SSH1, RGS2, PACSIN2, VNN2, IDS, HEXB, BATF3, GNAI2, MBOAT7, IFIT2, CDC42SE1, SUCNR1, LYPD5, FBRS, EML3, PPM1M, P2RY6, MME, TNF, GPHRA, PRSS33, OGFRL1, EPSTI1, C19orf12, GNB1, VRK2, ELK1, UBTF, CSF2RA, TSPAN2, MBNL3, EGR2, TGM2, HLA-DPA1, ATM, PPM1F, EPS15L1, PDGFD, SIGLEC16, SLC11A1, SOCS1, FGD2, MPPE1, LYPLA1, IL4R, IL12RB1, HBA1, LYSMD2, H4C15, CDKN1B, DAPK2, MYEF2, GUCY1A1, LYVE1, NCF4, ZDHHC16, TMX4, HRH2, MLF2, BCL2L11, DHX58, KDM1B, CCL3, LIPA, SETD1B, SLFN5, UACA, TNFRSF13C, ZNF273, CXCL11, RAD51, RBL2, RAD51AP1, RIN3, ZNF26, PLEKHO1, SLC19A1, NUP205, TNFAIP6, APOBR, HAPSTR1, PRKACA, ARAP1, PECAM1, MSL1, TPRG1L, CD302, KDM4B, FAM53C, TALDO1, PLA2G4A, CYBA, AMPD2, CD274, IRF7, PID1, TNFRSF8, GLCCI1, WDTC1, CASP7, ATP6V0B, FAM241A, FOSL2, MCTP1, JAML, GNAQ, YPEL3, PXN, NLRP6, EXTL3, MIDN, RBPJ, SORL1, H3-3B, FBXL20, TNFSF10, SULF2, CUL1, ADGRG3, RAF1, ZNF746, RUBCNL, ARAP3, SRPK2, STK10, GRAMD1C, ADAM10, TMEM181, SIGLEC10, APOL1, SF1, GSTO1, GALNT14, MMRN1, PAQR8, GLDN, IGF1R, ABHD5, SYNE1, CCRL2, NELL2, DOK3, KLF13, IFIT3, TNFRSF1B

Column: mmc3.xlsx-Table_S2_Ndx_vs_Npre_EdgeR_DE_r-Unnamed_31
Genes (943): WLS, TARS1, PROK2, IFITM3, IFIT3, C2, GCH1, SLC12A6, DSCC1, TMBIM6, AMPD3, FCGR2A, SCAP, SOS1, EIF3CL, SEPTIN4, CYTIP, PREX1, ARHGAP25, AFF3, ERAP2, STAT2, NIBAN1, RALBP1, SLC2A6, PPBP, GBP6, ALPL, GPR27, MATCAP1, HLA-DRA, SF1, ELAPOR1, MYO7B, RNF144B, CDKN1A, YIPF3, TYMP, C19orf12, GM2A, DOK3, SETD1B, TCF7L1, RIPK2, AHCTF1, RHOA, MBD4, TET2, ATOSB, STAG1, GOLM2, PCNA, IDH1, GPD2, PAX5, DICER1, WDTC1, JAK1, SIN3B, BASP1, GBP3, VAV3, SAMD9L, SULF2, ADAM10, EPS15L1, ANKRD22, IGF2BP3, ARAP3, VPS37B, MMP25, BRWD1, IRAG2, RPL7, NUMB, STK10, MYO1F, IDS, EXTL3, IL1RAP, TRIM8, PI3, CD302, MLF2, TMEM120A, PSMC2, SYNE1, UNC5CL, SLC44A2, SPARC, PLEKHG1, SLC2A13, TCP11L2, RALGPS2, DCUN1D3, TNFAIP6, TMCC3, SEL1L3, PF4, RAF1, CACNA2D2, TBC1D14, GUCY1A1, CASP10, TBL1X, RNASE6, DEF8, LAG3, CUL1, AGO2, MAP3K3, YPEL3, CYP27A1, GCNT1, PPP3CA, KBTBD11, MAP2K3, CYBB, C5, PFKFB4, ABCA5, CD1C, CDK19, PDE5A, PELI2, AGRN, KCNH3, AMPD2, IDO1, CSF3R, CABIN1, C1QB, CCL2, TUBA1A, HAPSTR1, CTBP2, P2RX7, KLF3, LIF, C3, IL31RA, LMBR1, CPPED1, SDC3, FEN1, CD38, CHIC2, NRGN, TALDO1, LIPA, APOL1, KLF5, UNC13D, CXCL10, GPAT3, METTL4, EGR2, P2RY6, MAN2A2, FAM241A, TNFRSF10C, KDM6B, SIGLEC10, GLIPR1, SSH2, NPL, TMX4, COCH, RUNX2, PITPNC1, LSP1, LHFPL2, WDFY1, TIMM10, KRT23, TAB2, OLFM1, VNN2, PXK, IFI44, TUBA1C, MSL1, PXN, PSMA4, ABHD5, LRRC25, GBP5, THBD, CCNY, HNRNPF, GTF2IRD2B, PTAFR, PLK4, LAMP3, MYSM1, CLN6, TNFRSF13C, RTF1, TXNRD1, TIGIT, IL12RB1, POLR2C, MYH9, DNAJA4, GLCCI1, BOLA2B, MYO5A, IL1R1, KCTD14, OSBPL8, PSMA5, PPA1, ASPH, GATAD2B, TREM1, CDC42SE1, BLOC1S6, EEF1A1, SAMD4A, HEXB, ATF3, SLC12A9, CUEDC1, CD79A, ZNF516, NUP205, CD82, PTEN, ARHGAP6, MUC1, CD74, FBXW2, LMTK1, HRH2, RAPGEF1, AHNAK, STRN4, POR, HBA1, UACA, SPI1, FAM219B, FAM156B, CYP4F3, FCGRT, CNN2, ARRDC4, IFIH1, PML, MPPE1, RFX5, H2AC8, AGPAT3, ZNF746, UBE2L6, SRPK2, DOCK5, RFLNB, HEY1, RPS6KA1, EVI5, CNNM3, SLC9D1, HAPLN3, RPH3A, SORL1, REXO5, CR1, PACSIN2, PNRC1, SCRN2, NARF, NRN1, PLXNA2, SLC6A12, DUSP3, FCHSD2, BAZ2B, CCDC146, UBE2S, EML3, PACS1, ABTB2, PRKACA, GNAQ, UBE2T, CALHM6, DTL, SHKBP1, RAB39A, TAP1, SOS2, IFRD1, PLB1, CNDP2, PLEKHG3, FLOT1, TYMS, EZH1, CD163, SIGLEC16, PUM2, RIN3, PHF21A, MIDN, EAPP, GNAI2, PUS3, FRMD3, ITPKB, CHI3L1, CMTR1, GSDMD, PAQR8, RUFY4, MTHFD2, BATF2, ARHGEF40, SOCS1, XAF1, IFI44L, FCHO2, ORM1, CCNG2, TLE3, TGM3, ACOX1, RTN3, RNF166, FGD2, ACOD1, BRD2, CXCL11, DDIAS, CBX7, SFT2D2, H2BC21, CSNK1D, SKI, TFEC, GAB3, APMAP, NLRP12, TDP2, NATD1, CEP43, PTBP3, C3AR1, AOC1, TIAM2, MAK, JUN, SLAMF8, APOL6, ICAM1, MICAL2, ZNF200, SPP1, GMFG, YPEL5, DDX17, TMEM268, CYTH1, TBC1D2B, DHX58, KDM1B, CXCL9, APOL4, IFI27, GIPR, OGFRL1, CPQ, YTHDC1, VRK2, BRPF3, VMP1, XPO6, CXCR1, IKZF2, MT2A, SHTN1, CMTM2, RALGPS1, XRN2, GNB1, ZBTB37, NBN, SNX29, RASSF3, CCNB1, AIM2, SERPINB9, MARCHF6, ARPC2, LY6E, KATNBL1, HDAC7, ZNF684, FNIP1, TSEN34, CXCL6, NFATC3, MX1, SCARF1, FMNL1, HSDL2, CA4, ASPHD2, TIMM17A, COL18A1, SERPING1, ENPP2, H3-3B, RASSF1, KLRF1, FCMR, TCN2, TTC7B, ARAP2, GIMAP7, TNFRSF8, ETS1, DENND10, TNFRSF1B, AKAP8L, IMPA2, HAL, SULT1A1, MYOF, NLRP6, C5AR2, NCOA7, GUCY1B1, RAB27B, MPZL1, CEACAM21, UBTD1, LAP3, PTGS1, ADAMTS10, EPHB4, STXBP5, BOD1L1, TMEM181, FAM53C, C1QA, CCNJL, OAT, UBE2R2, LGALS3BP, ARHGDIB, NOTCH1, CALCOCO1, JAK2, CD300LB, RNF44, GRIN3A, MYEF2, ZSWIM6, NCOA4, C4B, DGCR2, CCL3, NELL2, CD274, HIPK3, MAP2K4, LIN7A, RIGI, GABARAPL1, FCHO1, SPATS2L, PARP10, IRS2, H4C15, MMRN1, GAS6, ZNF273, PSME1, RNF141, CFH, SLC19A1, TNF, MITD1, CYP1B1, GPHRA, CEACAM1, HYCC2, SEMG1, PTPRN2, PID1, GPR84, TACC3, ANP32A, MAP2K7, DPEP3, RBP7, LYPLA1, RAD21, UBTF, GLT1D1, MSN, POMP, ITGA5, PPM1M, IL5RA, ORAI2, CCT5, SCML1, INTS6, PARP12, COQ8A, ZUP1, ARHGAP26, PDIA3, TPD52L2, KIAA0232, ADGRG3, PTGES3, IRAK2, ERGIC1, MBNL3, STX17, LYRM1, FRAT2, TRIM22, RSAD2, SLC43A2, PANX2, MDM2, MME, PIGB, GOLGA7, LYSMD2, GBP4, DNAJA1, CGAS, ZNF559, NCF4, CARHSP1, MBP, MRPL44, CYB5B, ZBP1, FPR1, MEGF6, TRPM6, WDFY4, PLPBP, DAZAP2, LPCAT1, HBQ1, PTP4A3, SSH1, GNG7, PYGM, SIRPA, RAB3D, GMIP, SULT1B1, HCLS1, IFIT1, OAZ2, VCAN, P2RY14, LMBRD1, GCM1, MAPK1, CACNB4, KDM4B, TPPP3, CIMAP1B, MAML3, NECAB2, ATP1B3, KCNQ1, GDE1, AGO4, CSGALNACT1, PLEKHO1, AGTPBP1, HBA2, PPP2R5C, CAPRIN1, CDCP1, SLC1A5, NSUN7, GSTP1, MAPK13, PARP14, BIRC3, NQO2, SNRPB2, MFF, TK2, HERC5, FOSL2, VSIR, PARP9, PDGFD, PCNX1, CCRL2, EMB, APOBR, TIFA, ANPEP, PLCG2, STAT5B, UIMC1, RTP4, BATF3, C1QC, PYGL, TOP2A, VPREB3, TPMT, SLC25A29, PGAP6, CDC45, ABAT, ATP1B2, GNB2, RNF213, TMEM43, TKT, LYPD5, SYNPO2, GSAP, ESCO2, TMEM71, CHD2, CD40, PIGX, CYBA, RGS14, LETM2, SLC6A6, GIMAP2, SH3KBP1, FGL2, NIT1, KLF7, NDE1, CIITA, AXIN1, CHSY1, POM121, TUSC2, TECPR2, RAD51, GPCPD1, NAMPT, E2F8, DAPK2, PLAC8, NLRP1, ERN1, AKT1, HLA-DPA1, CACUL1, MOV10, KCTD2, CYP51A1, TPRG1L, DGAT2, PPM1F, MAP3K1, SEC14L1, LTA4H, CYTH4, VAMP5, ST6GAL1, CD2AP, NAPA, RELT, SLFN5, ZFP36L1, CAMK2G, LITAF, ETV7, NFE2L3, KDM6A, CASS4, CNTNAP3, SLC43A3, MAP4K4, MAP3K2, TAP2, CSF2RA, TUBA1B, IQGAP1, TRIP6, CHST7, R3HDM4, FBRS, BCL2L11, IFIT2, KCNJ10, ISG15, FCER1G, RBM7, RGS2, IRF7, CD93, MANSC1, TPX2, GLDN, SF3B1, MARF1, LGALS9C, MYO9B, RMI2, STAT1, RGL4, ZNF609, REV1, SMIM15, SMCO4, CCR3, UBXN11, LRRFIP1, RUBCNL, RBPJ, FOXO1, ABHD2, MBOAT7, MTHFD1, CASP7, TM6SF1, USP48, APOL3, WARS1, ICAM3, C12orf76, DENND3, NMNAT3, COL6A2, ZDHHC16, ZYX, ELK1, OTOF, RETN, ALOX15, CDC42EP3, IFNGR1, GALNT14, BAIAP3, ATP6V0B, MGAM, SLC37A3, OAS1, TP53I11, RABEP1, NCAPG2, ALOX5, TNFAIP3, CTDSP1, CDKN1B, ABCC5, FOXO3, EGLN1, PSD4, ST3GAL5, THOC5, HELZ2, PRSS33, PPP1R12B, TMSB10, TCF7L2, RASGRP2, ULK1, IL1R2, LAPTM5, EBLN2, SLC45A4, ITM2C, LOC400499, DAAM1, CEP55, RNASET2, KPNA1, LYVE1, FBXL20, EIF4B, KAZN, KLF13, DTX3L, INKA2, IFIT5, PDCD1LG2, CELF2, ANXA5, ABTB1, ATP2B4, GALM, FOXP1, PDZD8, MTMR11, SLC15A4, PCBP2, JARID2, ELL, BNIP5, PSME2, OAS2, NPEPPS, ILK, PPP4R1, IGF1R, HLA-DMB, S100P, ATP2A3, IFI35, ADAM8, QSOX2, CST7, RASSF2, DHRS7, CMPK2, MAX, CHMP1B, IFI6, PEBP1, CAT, JPT1, MYADM, CD14, C5orf15, TMEM45B, FGFBP2, SP140, SERF2, RAD51AP1, GSTO1, SUCNR1, PDLIM7, OAS3, CXCR2, IL4R, GRAMD1C, CDC123, DHRS13, SLC11A1, XYLT1, AQP9, ADGRE2, ADAM19, CNBP, TMCC1, C5AR1, PSTPIP2, RFX2, FCGR1A, AKNA, CD33, E2F3, CTSL, BTG1, GRAMD1B, F5, ANXA11, FBXO6, SPAG5, PLAAT4, IPMK, PBX2, TP53INP2, DPEP2, STAT6, MYL9, DDX60, ZNF26, PHC2, TCTN1, CDK14, CIRBP, ZDHHC18, ATM, NPC2, ARHGAP9, RFFL, GIMAP4, ITGA2B, HCK, EZH2, IMPDH1, PLA2G4A, YPEL2, MCTP1, THRA, NUDT5, PCGF5, YIPF1, RBL2, PRSS23, SAMHD1, ADGRE3, PECAM1, CMC2, CXXC5, TBXAS1, CCR2, CYBRD1, SIGLEC1, UTP3, PICALM, ELOVL7, TGM2, ADD1, TSPAN2, TNFSF10, ARAP1, EPSTI1, SPHK2, ZFP36L2, SLAMF7, ATF5, ITGAX, GBP1, UBE4B, XPC, VPS8, PRDX1, IRAG1, NEK7, MKNK2, CRLF3, JAML, MEF2D, MRE11, PIK3CD, BTNL8, S1PR4, ATP2B1, PIM2, PDK4, SVIL, PHF12, ZFYVE26, MAP4K2, PLPPR2, DRC8, PELI1
